Paper: PMC5189682
Gene lists read by software from the paper's tables and supplementary files (Rummagene). Names were converted to human gene symbols, whatever the organism studied; row order is not kept.

Column: v1.xml-Table_1-Abbreviation
Genes (9): APOB, CRP, CST3, FBN1, LPA, MPO, NPPB, TNNI3, TNNT2
